Source: Rummagene, which extracts columns of genes from supplementary tables. Genes are given as human symbols even where the study used another organism, and not in the table's order.

Genes (8): ADGRL2 ANXA3 LAP3 LMO7 PACSIN3 SIL1 SULF1 TYMP
Column: IID3-12-e1350.nxml-Table_2-Gene_name

Paper: PMC11256885
